Gene lists read by software from the paper's tables and supplementary files (Rummagene). Names were converted to human gene symbols, whatever the organism studied; row order is not kept.

Genes (8): ABHD14B ADAM15 CLN6 CORO2A GAPDH MPC2 MYO5C PPA2
Column: 12935_2021_2055_MOESM2_ESM.docx-0-Genes
Caption: control. Primers used for RT-qPCR in this study have been listed in Additional file **2**  Additional file 2: Table S1. Primer sequences used in RT-qPCR

Paper: PMC8273965
